Paper: PMC13789994
Source: Rummagene, which extracts columns of genes from supplementary tables. Genes are given as human symbols even where the study used another organism, and not in the table's order.

Column: Table2.xlsx-Sheet2-Gene; Table2.xlsx-Sheet2-Gene_requested
Genes (26): ABCA1, ABCG1, APOC1, APOE, CD36, FDFT1, FDPS, HMGCR, HMGCS1, LDLR, LIPA, LPL, LSS, MVD, MVK, NPC1, NPC2, PLIN2, PLIN3, PMVK, SCARB1, SOAT1, SOAT2, SQLE, SREBF2, VLDLR

Column: Table2.xlsx-Sheet3-Gene
Genes (19): APOC1, APOE, CCL18, CENPF, CPA3, CSTB, CTSL, FTH1, FTL, H4C3, HBA2, HBB, MARCO, MKI67, MMP12, NUPR1, TOP2A, TPSAB1, TPSB2
